Gene lists read by software from the paper's tables and supplementary files (Rummagene). Names were converted to human gene symbols, whatever the organism studied; row order is not kept.

Genes (79): ACAN, ADCY3, ADH5, AJUBA, APCDD1, ATAD2, AURKA, CCDC167, CCN2, CCNF, CCT5, CKS1B, CLU, CNTRL, COL2A1, DDIAS, DIAPH3, DUT, EGFR, ESAM, ESPL1, G2E3, GEN1, GPX1, HASPIN, HJURP, IER2, ITGA1, ITGA2, KCNK2, KIF11, LAMA4, LIMA1, LIMD1, MAP3K14, MCM7, MIF, MIS18A, NFE2L2, NUDT1, NUP35, ORC3, PIN1, PINK1, PRIM1, PRKDC, PRPF38A, PSRC1, RFC4, RFC5, RHOB, RPLP1, RRS1, RSL1D1, SIRT3, SIRT7, SKP2, SMC4, SSRP1, TBX2, TCF21, TFAP4, TGIF1, TIMELESS, TNC, TNFSF13B, TOP2A, TPD52L1, TRABD2A, TUBA1A, TUBB1, USP1, USP16, VEZF1, WDR12, WNT4, XRCC5, ZMYND11, ZXDB
Column: 41392_2025_2279_MOESM9_ESM.xlsx-100_Random_DN-List_5_DN

Genes (79): ADIPOQ, ALG10, C5, CALR, CCNB1, CCNB2, CCNE2, CCNF, CD93, CDC45, CENPE, CENPI, CITED2, COL8A1, CTNNAL1, DDX11, DICER1, EDNRA, EIF4EBP1, ERCC1, EXOSC8, FBXO5, FIGN, FOXM1, FOXO3, GADD45GIP1, GINS4, GLRX, GNG11, GPATCH4, GRIA4, GSK3B, HDAC6, HES1, HIF1A, HNRNPR, ID1, KDM4A, KITLG, KL, LENG1, LOXL1, LSM6, MARCKS, MCM7, MIF, MIX23, NEDD8, NEK6, NFATC1, NHSL1, NRP1, NUDT1, NUSAP1, PAICS, PFAS, POC5, PPARG, PROSER1, PTMA, RAB3B, RALY, RFC4, RMI2, RNASEH2B, SHB, SPRY1, STUB1, THBS4, TMSB15A, TMT1A, TSPAN5, UBE2T, ZEB1, ZNF107, ZNF22, ZNF519, ZNF695, ZPR1
Column: 41392_2025_2279_MOESM9_ESM.xlsx-100_Random_DN-List_6_DN

Genes (80): ACAT2, AGO2, AKT1, ALDH6A1, ALG10, APCDD1, ASF1B, AUTS2, B3GALT2, BRCA2, C1QBP, CCDC150, CDKAL1, COQ3, DICER1, DLGAP5, DPYD, EMG1, EPB41L2, ESPL1, FABP4, FANCE, GAP43, GAS6, GNG11, GNL3, GSK3B, GTSE1, HAS2, HAUS8, HIF1A, HNRNPD, ID3, IFI27, IPO11, IPO4, ITGA1, KIF18B, KIF22, KIFC1, KPNA2, LBR, LIG3, LIPE, LIX1L, LPAR1, MARCKS, MBOAT1, MCM4, MCM5, MND1, NEK2, NFXL1, NHLRC2, NR2E1, PAICS, PARP1, PCDHB12, PCNA, PHF19, PRIM1, PROSER1, PRPF38A, PTTG1, RECQL4, RFC4, ROBO2, RSL1D1, SENP7, SGO2, SH2D3C, SLC1A3, SOX2, TBX3, TMSB4X, UBE2S, UBE2T, VRK1, YBX1, ZNF695
Column: 41392_2025_2279_MOESM9_ESM.xlsx-100_Random_DN-List_7_DN

Genes (81): ACACB, ALG10, APCDD1, AURKB, B3GALT2, BCL3, BORA, BRI3, BUB1B, CA12, CALCA, CASP3, CBX1, CBX2, CCNF, CDCA7L, CDK2, CDK2AP1, CENPN, CENPW, CHAF1A, CHEK1, COL14A1, DCLRE1C, DDX5, EPHB1, EXOSC8, GINS4, GUSB, H3-3B, HDAC6, HMMR, HSPA1A, IDO1, IPO11, JAG1, KIF22, KNSTRN, LAMC2, MAP4K1, MCM2, MDC1, METTL4, MFAP4, MTFP1, MTFR2, NEDD8, NT5C, NUDT1, PDE4B, PFAS, PGF, PHGDH, PIN1, PTGER2, RECQL5, RNFT2, RPA2, RUVBL2, SHCBP1, SIRT2, SMC5, SNAI1, SPC25, SRGN, SRSF2, SUV39H1, SYNE3, TFAP4, TMED2, TMSB4X, TNC, TNFSF13B, TOX, TPX2, TRAF6, TTC27, UBE2C, WDR17, WWTR1, ZNF22
Column: 41392_2025_2279_MOESM9_ESM.xlsx-100_Random_DN-List_8_DN

Genes (80): ACAN, APLN, ASXL1, ATAD2, AUNIP, CABLES2, CDC7, CENPF, CENPH, CENPK, CHAF1A, CKAP2L, CKS1B, COQ3, CSRP2, CUX1, DBF4B, DCLRE1C, DEPDC1B, DLGAP5, DPYSL3, ELAVL1, ELP4, ESR1, FABP4, GAS1, GPX1, HDAC6, HJURP, HMGB1, HMGB2, ID1, ID3, IGFLR1, IPO11, IRAK1, IRAK1BP1, ITGA4, KCTD3, KIF20B, KIF4A, KSR1, LMNB2, MAGI3, MARCKS, MCL1, MCM2, MCM7, ME2, MOXD1, MRTO4, NCAPD2, NOC2L, OIP5, PBK, PDE2A, PRIM1, PRR11, PTMA, RDH11, RFC5, RNASEH2A, RPS9, RXRA, S1PR1, SAMD4A, SMG1, SNAI2, SORL1, SPC25, SPDL1, SRI, SRSF10, TERT, TXNDC5, UCK2, VRK1, WDR17, WRN, ZFP36L1
Column: 41392_2025_2279_MOESM9_ESM.xlsx-100_Random_DN-List_9_DN

Genes (79): ACACB, ADAMTS1, ADCY3, APOBEC3B, ARHGAP11A, ARHGAP19, AURKA, AXL, BLM, CASP8AP2, CBS, CCDC150, CCDC18, CCNE2, CD93, CDC25C, CDH4, CENPE, CENPN, CENPO, CEP152, CEP55, CEP78, CIP2A, CTNNAL1, DEK, DMC1, DPYSL3, ELOVL2, EME1, EMILIN1, EPB41L2, GABPA, GEN1, GINS2, GTSE1, HSF1, HSP90AA1, IDH2, IMPA2, IQGAP3, ITGA1, KIF2C, LENG1, LPL, LSP1, LXN, MAP2K6, NES, NRG1, NRP1, OGG1, OXCT1, PCNA, PFAS, PIK3CG, PIMREG, PPARG, PTBP1, RPF2, RPLP1, RRS1, SFR1, SH2D3C, SIRT7, SNTB1, SOCS3, SPC24, SRSF3, STK24, STUB1, TCF21, TSPAN5, UACA, USP28, WRN, ZBTB7A, ZFP36L1, ZNF202
Column: 41392_2025_2279_MOESM9_ESM.xlsx-100_Random_DN-List_10_DN

Genes (80): ACADM, ANP32B, APCDD1, BARD1, CCDC150, CCDC34, CCDC86, CDC25B, CDCA7, CEMIP, CENPA, CENPK, CHST2, ECT2, EIF4EBP1, ELOVL2, ELOVL6, ELP4, EME1, EMG1, EMILIN1, EPB41L2, ESCO2, EXOSC8, EZH2, FANCE, FOXP1, GINS2, GUSB, HDAC1, HIF1A, ID1, ID4, IER5, IGFBP6, IPO11, KDM4A, KIF22, KIF2C, KIFC1, KITLG, KLF2, LAMA4, LYAR, MAML1, MITF, MSH6, MSX2, MTFR2, MYCN, NEDD9, NHSL1, NUDT1, PABPC1, PCLAF, PRIM1, PRPF19, PTGER2, RAPGEF3, RGCC, RPL22L1, RUVBL1, SCML2, SLC6A6, SRI, TERF2, TIA1, TICRR, TNC, TOX, TRAIP, TROAP, TUBB1, TXNDC5, UCK2, UCP2, WWTR1, XRCC2, ZNF202, ZPR1
Column: 41392_2025_2279_MOESM9_ESM.xlsx-100_Random_DN-List_11_DN

Genes (80): ACACB, AKR1C3, ARL6IP1, BIRC5, BOD1, BORA, BRCA1, BRD4, BUB1, CALCRL, CCDC18, CD34, CD93, CDC20, CDC25B, CDCA7L, CDH4, CDK2AP1, CDT1, CENPA, CENPW, CHD1L, CHST2, COL8A1, CTDSP2, CTNNAL1, DBF4B, DNMT3A, EIF4EBP1, ELOVL6, ERCC6L, ESAM, FOSB, FOXO3, GUSB, HMGB1, ID1, IDH2, ITGA2, KDM1A, KIF24, LXN, MAD2L1, MBOAT1, MECP2, MIIP, MSH2, MSL2, MXD3, MYCN, NEDD8, NEK6, NUP88, NUSAP1, PABPC1, PAK1IP1, PFAS, PRDX2, PSRC1, PTEN, RFTN1, RGS3, RHNO1, RSL1D1, SERPINA4, SHCBP1, SIRT6, SMARCA4, SPC25, SPECC1L, TMED2, TMT1A, TRAIP, TRMT61A, TWIST2, VRK1, YAP1, ZFP36, ZNF395, ZNF519
Column: 41392_2025_2279_MOESM9_ESM.xlsx-100_Random_DN-List_12_DN

Genes (81): ACACB, ACBD7, ALG10, ALKBH2, APLN, ARHGEF2, ARL13B, CCDC34, CD74, CDC20, CDC45, CDCA8, CDH4, CPAP, CUX1, DNA2, E2F1, EBNA1BP2, EDNRA, ELK3, ESPL1, ESR1, ETV1, FANCA, FANCD2, FEN1, GPATCH4, GPX1, HDAC1, HEY1, HMGB1, HMMR, HNRNPC, IDO1, IPO11, ITGA4, KIF23, KNSTRN, LOXL1, MAD2L1, MASTL, MTHFD1, NCAPD2, NEK6, NFYB, NOL12, NOP16, NTM, ORC3, PARPBP, PDE9A, PHF19, PHGDH, POC5, PPARGC1A, PPM1D, PPP5C, PRKAA1, PRPF19, PTCH1, PTK2, PTP4A3, RDH11, RFC3, RSL1D1, SCD, SNTB1, SPC24, SPRED1, SRC, TERT, TFAP4, TINAGL1, TK1, TMSB4X, TOP2A, TTK, TUBB2A, TXNDC5, VBP1, ZWILCH
Column: 41392_2025_2279_MOESM9_ESM.xlsx-100_Random_DN-List_13_DN

Genes (79): ACTL6A, ADCY3, AHNAK, AJUBA, ARL13B, ARL6IP1, AURKA, B3GALT2, BORA, BRCA1, BRCA2, CASP3, CDH4, CENPA, CHRNA5, CHST2, CHTF18, CIT, DDX11, DLX3, DPYSL3, ELOVL2, EPB41L2, ESPL1, ESR1, ETV4, FABP5, FANCC, GAP43, GLUL, HDAC1, HK2, HMGB1, IRAK1, IRS1, ITGA4, KCNK2, KDM4D, KIF14, KIF18A, KITLG, LIX1L, LPAR6, LPL, MAML1, MCM3, MCM6, ME2, MFAP4, MSX2, NCAPG2, NENF, NUSAP1, OXCT1, PARPBP, POC1A, PPARG, PSMG1, PSRC1, PTN, PTP4A3, RAB3B, RBX1, RUMY2, SAMD4A, SEC14L1, SGK1, SIX1, SPECC1L, SPRED1, SRC, SRF, SRSF3, STIL, TACC3, TEDC1, TRIB2, TRMT61A, ZEB2
Column: 41392_2025_2279_MOESM9_ESM.xlsx-100_Random_DN-List_14_DN

Genes (80): ACBD7, AKR1C2, AKT1, ARHGEF2, ARID5B, AXL, BMI1, BRCA1, CABLES2, CBX2, CCNA1, CD82, CDCA7, CENPN, CHEK1, DLGAP5, EDNRA, EIF3F, EPB41L2, EPHB1, EPHB2, ERCC1, EZH2, FANCA, FIGN, GNG11, HEY1, HMGB2, HNRNPC, KIF11, KIF24, LAMP2, LDB2, LMNB2, LPAR6, MAP4K1, MCL1, MCM6, MELK, NEK6, NOS3, NRG1, NRP1, NTM, PABPC1, PAICS, PDE4B, PLK4, PMM2, POC5, POT1, PRC1, PROSER1, PTEN, RBL1, S1PR3, SAMD4A, SENP7, SGK1, SGO2, SLC25A5, SMARCA4, SPC25, SPIN4, STK24, TFEB, TMT1A, TOP2A, TP63, TPX2, TRA2B, TWIST2, UACA, VRK1, WNK3, XRCC2, XRCC5, YAP1, YBX1, ZEB1
Column: 41392_2025_2279_MOESM9_ESM.xlsx-100_Random_DN-List_15_DN

Genes (81): APCDD1, ARID5B, ARNT2, AUNIP, BARD1, BIRC5, BRCA1, CAMK2A, CBX2, CBX5, CCDC167, CDK1, CDKN2C, CEMIP, CHEK1, CKAP2L, COPS5, DDX11, DEPDC1B, DNAJC6, DUT, ELOVL6, FABP4, FOS, GABPB1, GGH, GNG11, HSP90AA1, KIF14, KIF15, KIF24, LENG1, MAP3K20, MAPK9, MCL1, MIF, MITF, NCAPH, NES, NOL12, NRP1, NTM, NUF2, NUP88, PARPBP, PAXX, PIN1, PLK4, PMM2, POC5, POLD1, PRKAA2, PROSER1, PTK2, PTMA, PTN, PTTG1, RFC4, RPL22L1, RUVBL2, SIRT1, SLC38A2, SLFN11, SMC6, SNTB1, SPC25, SPRED1, SRI, TADA3, TGIF1, THOC6, TIPE1, TOPBP1, TOX, TPBG, TYMS, UACA, UBE2C, USP1, WDR12, ZSCAN5A
Column: 41392_2025_2279_MOESM9_ESM.xlsx-100_Random_DN-List_16_DN

Genes (80): AQP1, ARHGAP11A, ASF1B, ATG5, AURKA, BARD1, BRI3, CASP8AP2, CCNB2, CCT5, CD74, CDCA3, CDK2, CLEC14A, CLU, COL8A1, DBF4, DDX21, DEPDC1B, DNMT1, DUSP1, ELOVL6, EP300, EPHB2, EXOSC8, FANCE, FOXE1, GPR19, GPX1, KDR, KNL1, KNSTRN, LAMA4, LIG3, MCL1, MFAP4, MIIP, MITF, MIX23, MSH6, MXD3, NFXL1, NHERF2, NTM, OIP5, PDGFRB, PODXL, PPARG, PRMT5, PSMC3IP, RAD51, RPS9, RUVBL2, SENP7, SIRT6, SLC25A5, SOBP, SOX9, SPAG5, SPRED1, SPRY2, SRSF10, ST6GALNAC3, SYT7, TCF4, TIPE1, TMPO, TPX2, TRA2B, TRAF6, TRAIP, TROAP, TTK, UACA, UBE2C, WDR17, WNT2, YBX1, ZNF22, ZPR1
Column: 41392_2025_2279_MOESM9_ESM.xlsx-100_Random_DN-List_17_DN

Genes (79): AJUBA, APCDD1, AXL, BLM, BORA, BRD4, C5, CCNA2, CD82, CD93, CDC7, CDKN2C, CENPF, CHAF1A, CIP2A, CLEC14A, CNTRL, CUX1, DUSP1, ELOVL2, EMG1, EMILIN1, ESCO2, FANCE, FLNA, GRIA4, HES1, HEY1, HNRNPAB, HSPA5, ID4, IRS1, ITGA4, KCNK2, KDM1A, LDB2, LIMA1, LXN, MASTL, MCM4, MCM6, MIX23, MT1M, MYBL2, NCAPG, NHSL1, NOL12, NOP16, NUP88, NUSAP1, PBK, PINK1, PKMYT1, POLE2, POU5F1, PPARD, PPARGC1A, PTEN, PTK2, PTN, RFC5, RGCC, RNF138, RNF144A, SAMD4A, SAPCD2, SCLY, SHISA3, SIRT7, SOCS3, SRC, STIL, TNFSF13B, TOX, TRIP13, TUBA1C, WDR12, WWTR1, ZNF107
Column: 41392_2025_2279_MOESM9_ESM.xlsx-100_Random_DN-List_18_DN

Genes (80): ACAT2, ALG10, ALKBH2, ARHGAP11B, ARL13B, ATOH8, AXL, BMI1, CBX1, CCT5, CDC25B, CDK4, CDKN3, CHTF18, CKAP2L, CNOT6, CNTRL, DEPDC1, EGFR, EMCN, ESR1, FANCD2, FANCI, FGFR4, FSTL1, GAS2L3, GAS6, GGCT, GNG11, GPX1, GTSE1, HDAC6, HDGF, HK2, HSPD1, ID2, ID3, IER2, IRAK1BP1, ITFG2, KIF11, KIF2C, LBR, LMNB2, LOX, MAP4K1, MSMO1, NCAPG, NFATC1, NOL12, OIP5, PDE2A, PFAS, PMM2, PRC1, PRMT1, PSRC1, PTTG1, RARRES2, RECQL5, RGS4, RNASEH2B, RPF2, SCML2, SIRT3, SLC1A3, SLC38A2, SMARCD1, SMG1, SOBP, SORL1, TIA1, TMPO, TP63, TTN, TUBA1C, UBE2I, UCP2, WDR62, XRCC5
Column: 41392_2025_2279_MOESM9_ESM.xlsx-100_Random_DN-List_19_DN

Genes (81): ACTL6A, ALDH6A1, APLN, ASF1B, AURKB, CDK1, CDK2, CDK2AP1, CDK5RAP2, CENPM, CENPW, CLU, CSRP2, CTNNAL1, DAPP1, DNMT1, DOCK11, ENG, ESPL1, FABP5, FANCB, FEN1, G2E3, HDAC1, HES1, HMBS, HMGB2, IER5, INCENP, IPO11, IQGAP3, ITGA2, KANK2, KCTD3, KIF15, KIF24, LIX1L, LSP1, MAP3K20, MARCKS, MCM10, MCM5, MYCT1, NCAPD2, NEDD9, NEURL1B, NFKBIA, NFYB, NRG1, NUSAP1, OIP5, ORC1, PLK1, POC1A, POLQ, PRKDC, PTP4A3, PTPRG, PTTG1, RAB3B, RBX1, RPL22L1, RPS9, SIRT2, SIRT6, SKA3, SMO, STUB1, TAGLN2, TICRR, TNFSF13B, TOP2A, TOPBP1, TPRKB, TRIP13, WDR82, WWTR1, XRCC4, ZNF107, ZWILCH, ZXDB
Column: 41392_2025_2279_MOESM9_ESM.xlsx-100_Random_DN-List_20_DN

Genes (79): ACACB, ACADM, ACAT2, APOC1, ARL6IP1, AUNIP, BMP5, CA12, CBX1, CCDC34, CCT5, CDC25C, CDK17, CEP128, COL4A6, DDX5, EFHD2, EGF, EGR1, ELN, ELOVL2, EMILIN1, EMP1, ERCC6L, FANCC, FOXP1, GAS1, GGCT, GGH, H3-3B, HAUS8, HMGB2, IER2, ITGA2, KDM4D, KIF15, KIF18A, KIF22, KL, LIX1L, LPAR1, LYAR, MAGI3, MAP4K1, MCM3, MIIP, NCOA2, NFYB, NHERF2, NOL12, ORC3, ORC6, PAICS, PBK, PCNA, PECAM1, PTMA, PTTG1, RARRES2, RNF144A, SAMD4A, SCML2, SGK1, SIRT2, SIRT3, SMO, SOBP, SUV39H1, TACC3, TEDC1, TEK, TOPBP1, TRABD2A, TRDMT1, TRIB2, TSPAN5, ZFAND2A, ZNF395, ZSCAN5A
Column: 41392_2025_2279_MOESM9_ESM.xlsx-100_Random_DN-List_21_DN

Genes (80): ACAN, ARHGAP11B, BUB1, CALCA, CCDC167, CCNA2, CCNF, CDCA3, CDCA8, CDK1, CDK2AP1, CENPO, CHTF18, CTDSP2, DDIAS, DEPDC1B, DNMT3B, EP300, FAM133B, FANCC, FANCE, FANCI, FBXO5, FGFR4, FOXP1, FSCN1, GABPB1, GCLM, GPR19, HAS2, HDAC1, HDAC2, HMGB1, HNRNPAB, HSPD1, IDH2, IMPA2, ING3, IRAK1, JAG1, KCNK2, KDM2B, KIF18A, KIF22, KLF15, KPNA2, KSR1, MAGI3, MAML1, MASTL, NEDD9, NHERF2, NOSTRIN, PGF, PHF19, PPP1R15A, PPP5C, PTCH1, PTTG1, RFC5, RNASEH2A, RNASEH2B, RTTN, SERPINA4, SH2D3A, SPIN4, SPRY2, SSRP1, ST6GALNAC3, STIL, SYNE3, TBX2, TINAGL1, TIPE1, TMSB4X, TUBA1C, UBE2I, UBE2T, WDR82, XRCC6
Column: 41392_2025_2279_MOESM9_ESM.xlsx-100_Random_DN-List_22_DN

Genes (81): ACAN, APCDD1, ASF1B, AURKA, AUTS2, CA12, CASP3, CBS, CCDC167, CCNA2, CDCA3, CDK1, CEP55, CEP78, CHAF1B, CLEC14A, CLU, COMP, DPYD, DSCC1, DUSP1, EGFR, EIF4EBP1, ENG, ESAM, FANCB, FOSL1, FOXO3, G6PD, GADD45GIP1, GAP43, GEN1, GLUL, GMNN, GUSB, HEY1, HMBS, HMOX1, KIF22, KIF4B, KPNA2, LAMC2, LSP1, LXN, MAP2K7, MRTO4, MT1M, NFE2L2, NHERF2, NOS3, NOSTRIN, NTM, POLA1, PPM1D, PRC1, PRMT1, PRPF38A, RAB3B, RBM39, RGS2, RPF2, RPL22L1, SFR1, SIRT3, SLC6A6, SOX2, SOX9, SRGN, TEK, TET1, TFEB, TIPE1, TMED2, TMSB15A, TNC, TPBG, TRA2B, VEZF1, XRCC2, XRCC4, ZNF107
Column: 41392_2025_2279_MOESM9_ESM.xlsx-100_Random_DN-List_23_DN

Genes (78): ADCY3, AHNAK, AJUBA, AK5, ANP32B, ATP2B1, AURKB, AXL, BLM, CALCA, CASP8AP2, CBX1, CCNA1, CD34, CDC7, CDK17, CENPW, CHRNA5, COL8A1, COMP, CUX1, DEPDC1, DNMT1, DPYSL3, EIF3F, ERCC1, GABPB1, GRB10, HNRNPAB, HSF1, IDH2, IGFBP6, IL11, KCTD3, KDM1A, LOX, LPAR6, LSP1, MCL1, MDM2, MIIP, MTFP1, MYC, NCAPD2, NDC1, NEDD8, NFKBIA, PARPBP, PATZ1, PFAS, PMM2, POT1, PRKAA1, PRPF19, PSMG1, PTP4A3, RAN, RGCC, RGN, RGS3, RNASEH2B, RNF138, RXRA, SGO1, SHISA3, SMC4, SMG1, SRGN, ST6GALNAC3, SYT7, TNFSF13B, TSPAN5, TUBA1C, TYMS, UCP3, USP1, ZPR1, ZSCAN5A
Column: 41392_2025_2279_MOESM9_ESM.xlsx-100_Random_DN-List_24_DN

Genes (79): ADH5, APOC1, AXL, BUB1, CBX2, CCDC34, CCDC86, CCNF, CDCA3, CENPK, CEP78, DBF4B, DCLRE1C, DEK, DICER1, DLGAP5, DNMT3B, DUT, E2F1, EFNB3, EGF, EZH2, FANCD2, FANCE, FGFR4, FSTL1, G2E3, GAP43, GMNN, HIF1A, HJURP, IER2, IPO4, KCTD3, KLF15, LAMP2, LPAR1, LXN, MAPK9, MBOAT1, MCM7, MECP2, MSX2, MTHFD1, NEDD1, NEK6, NFATC1, NFYB, NUDT1, PBK, PECAM1, PIN1, POC1A, POLE2, PSMC3IP, RAD51, RBM39, RBX1, RECQL5, RGN, RTTN, SALL3, SCLY, SKP2, SLC6A6, SMC4, SMO, SOBP, SPRED1, SYNE3, TACC3, TIA1, TIPE1, TK1, TMPO, UCK2, XRCC2, ZFAND2A, ZWILCH
Column: 41392_2025_2279_MOESM9_ESM.xlsx-100_Random_DN-List_25_DN

Genes (80): AKR1C2, ARID5B, ATG5, ATG7, ATOH8, BMI1, BRCA1, BUB1, CBX5, CCNB2, CDCA7L, CDK5RAP2, CDKN3, CENPI, CKAP2, COL14A1, COL2A1, COPS5, DLGAP5, DPYD, EFNB3, ESPL1, FABP5, FBXO43, FLNA, GCLM, GPC3, GRB10, GUSB, HDAC4, HMGB2, HNRNPC, IL11, KAT6A, KIF18A, LAMP2, LIFR, LPAR2, MAD2L1, MCM3, MECOM, MSH6, NCAPH, NFYB, NRG1, NUF2, ORC3, PAK1IP1, PAXX, PGF, PLK4, PRC1, PRKAA2, PTCH1, PTP4A3, PURB, RFC4, RNASEH2A, RNFT2, S1PR3, SACK1D, SAPCD2, SIRT3, SLC1A3, SLC38A2, SMC4, SOCS3, SRC, SRSF3, SSRP1, TCF12, TCF19, TEDC1, TIMELESS, TRIB2, TRIP13, TRMT61A, TROAP, UACA, WRN
Column: 41392_2025_2279_MOESM9_ESM.xlsx-100_Random_DN-List_26_DN

Genes (80): AHNAK, AKT1, APCDD1, ARID3A, CASP1, CCDC34, CCN2, CCT5, CDC7, CDK5RAP2, CENPK, CEP78, CIP2A, CTNNAL1, CXCL12, DDX11, DNA2, DPYSL3, ECT2, EGF, EIF4EBP1, EPHB2, EXO1, FBXO5, FGFR4, FSTL1, GAS2L3, H3-3B, HSF1, ID3, KIF18A, KNL1, LPAR3, MBOAT1, MECP2, MYCT1, NCAPG, NFKBIA, NOL12, NOSTRIN, ORC3, PABPC1, PARP1, PBK, PDE4B, PGF, PIMREG, POLD1, PRDX2, PRIM2, PROSER1, PSMG1, PTBP1, RGS2, RGS4, RNASEH2A, RNFT2, RPS9, SCLY, SMARCA4, SMO, SPECC1L, SPRED1, TEK, TGIF1, TIPIN, TNFSF13B, TOX, TROAP, TTK, TUBA1A, TUBA1C, TUBB2A, UBE2C, UBE2I, WNK3, XRCC2, YBX1, ZBTB7A, ZWILCH
Column: 41392_2025_2279_MOESM9_ESM.xlsx-100_Random_DN-List_27_DN

Genes (81): APLN, ASF1B, ATG7, B3GALT2, BMI1, BRD4, CDCA3, CDH5, CDK5RAP2, CHTF18, COMP, CUX1, DNMT3A, DSCC1, DUSP1, DUT, ENOX1, ERCC1, ESAM, EZH2, FOSB, GINS4, GNL3, GPR19, HDAC6, HDGF, HMBS, HMGA1, HNRNPR, HSF1, IFI27, IGFLR1, ING3, KCNK2, KDM4D, KIF20A, KIF20B, MAP2K7, MND1, NEIL3, NFXL1, NOP16, NQO1, NR2E1, ORC6, PAICS, PPARA, PRPF38A, PSMG1, PSRC1, PTGER2, RAN, RARRES2, RBX1, RNASEH2A, RRS1, SCD, SCML2, SHCBP1, SLFN11, SMC6, SMO, SMTN, SORL1, SOX9, SPECC1L, SRGN, SRSF2, TERT, TFEB, TIMELESS, TMSB4X, TRAF6, TTN, TUBA1C, WNT4, XRCC6, YAP1, ZEB2, ZNF22, ZNF395
Column: 41392_2025_2279_MOESM9_ESM.xlsx-100_Random_DN-List_28_DN

Genes (78): BUB1B, CAMK4, CASP8AP2, CCDC150, CCDC34, CDCA3, CDCA7, CDH4, CDK17, CENPN, CKAP2L, CLU, CNTRL, COL14A1, COL2A1, DIAPH3, DICER1, DLG3, DOCK11, DSCC1, EFHD2, ENG, EXO1, FAM133B, FANCE, G6PD, GABPB1, GRB10, HNRNPAB, ID4, IDH1, IRAK1BP1, KCNK2, KDM2B, KIF18B, KL, LDB2, LPAR2, LXN, MAP3K20, MELK, MIX23, NCAPG, NENF, NES, ORC1, PDE4B, PDK4, PHF19, PIMREG, PINK1, POC1A, PPIH, PPP1R15A, PTCH1, RAPGEF3, RFC5, RGS3, S1PR3, SAMD4A, SGK1, SH2D3A, SIRT1, SPIN4, SRGN, STMN1, TIPE1, TMSB4X, TPD52L1, TROAP, TSPAN5, TTC27, USP16, USP28, VAPA, VEZF1, XRCC2, ZXDB
Column: 41392_2025_2279_MOESM9_ESM.xlsx-100_Random_DN-List_29_DN

Genes (81): ADIPOQ, ANLN, ANP32B, BCL3, BRD4, BRI3, CBX2, CDC25A, CDC25C, CDK2, CDKN3, CENPH, CENPI, CHST2, COMP, DIAPH3, DNMT1, DSCC1, FABP4, FABP5, FIGN, GNG11, HAUS8, HES1, HK2, HMGB1, HMGB2, HNRNPD, HSPD1, ID1, IGFBP6, JUN, KDM2B, KDM4D, KIF4A, LIPE, LYAR, MAML1, MARCKS, MDM2, MECOM, MIF, MIIP, MYC, NANOG, OGG1, PBK, PCDHB12, PDK4, PHGDH, PPP1R15A, PRKAA1, PRMT5, PTMA, RACGAP1, RAD51, RAPGEF4, RFTN1, RGN, RGS2, RMI1, RNASEH2A, RPF2, RPL22L1, SCD, SKA1, SLC1A3, SMARCD1, SMTN, SOD2, SRSF2, SYNE3, TET1, TPBG, TTN, UBE2C, UCP2, VEZF1, WDR82, WNT4, XRCC5
Column: 41392_2025_2279_MOESM9_ESM.xlsx-100_Random_DN-List_30_DN

Genes (81): AKR1C3, APOC1, ARID3A, AURKB, CASP1, CBX2, CDC7, CDH4, CEP152, CEP55, CHRNA5, CIP2A, CNOT6, CXCL12, DDX10, DKC1, DLG3, DNMT3B, DPYD, EGF, EMCN, ESR1, FANCI, FBXO43, FOXM1, FRZB, GPC3, HDAC1, HJURP, IL16, IMPA2, ING3, JAG1, KAT6A, KIF11, KL, KNL1, LAMC2, LBR, LIFR, LPAR1, MIX23, MND1, MRTO4, MSH2, NBL1, NCOA2, NDC1, NEDD8, NOC2L, NUSAP1, ORC1, PDE2A, PECAM1, PFAS, PIMREG, PODXL, PPM1D, PPP5C, PRDX2, PRKDC, PRPF38A, RAD51, SACK1D, SGK1, SHMT2, SLC1A3, SOX9, SRGN, TACC3, TAGLN2, TFEB, THBS4, TIMELESS, TYMS, UCP2, XRCC5, ZFP36L2, ZNF22, ZNF695, ZSCAN5A
Column: 41392_2025_2279_MOESM9_ESM.xlsx-100_Random_DN-List_31_DN

Genes (80): APCDD1, ATG7, AURKA, CBX5, CCNB1, CCNB2, CDCA8, CDK2AP1, CHD1L, CITED2, CKAP2, CNOT6, DDX11, DICER1, DLG3, DLGAP5, DNA2, DNAJC6, DSCC1, EGFR, EIF3F, ELP4, EPB41L2, FANCI, FRZB, FSTL1, GAS1, HDAC2, HMOX1, IDO1, ING3, IRS1, KDM2B, LMNB2, LOX, LPAR3, LPL, MCM4, MDM2, METTL4, MTFP1, NCAPG, NQO1, NR2E1, PECAM1, PIK3CG, PLEKHG4B, POC1A, POC5, PPM1D, PRDX2, PRPF19, RAPGEF4, RDH11, RECQL5, RPA2, SACK1D, SAMD4A, SGK1, SH2D3C, SIRT2, SKP2, SORL1, SPC25, SRGN, TEDC1, TGIF1, TIA1, TPRKB, TRA2B, TRAF6, TRMT61A, UBE2S, UCP2, VEZF1, WNT4, XRCC5, YAP1, ZMYND11, ZNF107
Column: 41392_2025_2279_MOESM9_ESM.xlsx-100_Random_DN-List_32_DN

Genes (80): ADIPOQ, ALG10, APCDD1, ARHGAP33, ARNT2, ASPM, ASXL1, BIRC5, BMI1, BRCA2, CAMK4, CASP3, CCDC167, CCNA1, CDCA5, CDK1, CEMIP, CENPO, CENPW, CHTF18, CKS2, DLX3, DNMT3B, DUSP1, DUT, EIF4EBP1, ELN, EMCN, EMILIN1, EP400, ESR1, FABP5, FOXE1, FSCN1, FSTL1, GNG11, GNPNAT1, HDAC2, HMBS, HNRNPD, ING3, ITGA4, KCNJ8, KIFC1, KITLG, LIG3, LPAR3, MAD2L1, MAP2K6, MELK, MRTO4, NCAPD2, NDC80, NEK2, NHLRC2, PAK1IP1, PATZ1, PDE4B, PLEKHG4B, PLK1, POC1A, POC5, PODXL, RFC3, SENP7, SGO1, SIRT3, SIRT6, SPDL1, SRSF10, TADA3, TK1, TNC, TTC27, TXNDC5, UCP2, WASF2, XRCC2, XRCC6, ZSCAN5A
Column: 41392_2025_2279_MOESM9_ESM.xlsx-100_Random_DN-List_33_DN

Genes (81): ACADM, AQP1, ARHGAP11B, ARID5B, BMP5, BUB1, CAMK2A, CASP3, CCDC34, CCDC86, CDCA2, CDK1, CDK5RAP2, CEP152, CORO1A, CSRP2, DDIAS, EIF3F, ELOVL6, EMILIN1, EP400, EPHB1, ESCO2, FGFR4, FIGN, G6PD, GABPB1, GNPNAT1, GPX1, HAS2, HAUS8, HNRNPR, HSF1, ID2, ITGA1, ITGA2, KCTD3, KIF18B, KLF4, LPAR2, LPAR3, MAGI3, MCM10, MCM5, METTL4, MXD3, MYC, NEDD1, NFXL1, ORC3, PCDHB12, PHF19, PMM2, PPARGC1A, RBM39, RGCC, RGN, RSL1D1, RUVBL1, SACK1D, SENP7, SFR1, SH2D3A, SKA3, SLC1A3, SLFN11, SOX2, ST6GALNAC3, STMN1, SUV39H1, TCF21, TGIF1, TICRR, TOX, TPX2, VEZF1, VRK1, WWTR1, XRCC2, ZNF22, ZPR1
Column: 41392_2025_2279_MOESM9_ESM.xlsx-100_Random_DN-List_34_DN

Genes (80): AJUBA, AKR1C3, ALDH6A1, APOLD1, ASPM, BMI1, BUB1B, CCN2, CD82, CDC25A, CDCA3, CDK1, CENPM, CHAF1A, CHST2, CNTRL, COL2A1, COPS5, CPAP, DPYSL3, ECT2, ESCO2, ESR1, FANCG, FBXO43, FOXE1, FOXP1, G2E3, GADD45GIP1, GAP43, GAS2L3, HMGA1, HMMR, IER2, KIF24, KIF4A, KL, LAMC2, LBR, LIMD1, LOX, LPAR6, MARCKS, ME2, MRTO4, MSMO1, MXD3, MYBL2, NFATC1, NFYB, NQO1, POLA1, PPIH, PRMT5, PROSER1, PTGER2, RBM39, RECQL5, RHOB, RPL22L1, RUMY2, SAMD4A, SCML2, SERPINA4, SGK1, SH3TC1, SHISA3, SIRT6, SKA3, SMG1, SOX9, SPAG5, SRGN, SRI, ST6GALNAC3, TMSB15A, TPD52L1, TRIP13, UCP2, XRCC4
Column: 41392_2025_2279_MOESM9_ESM.xlsx-100_Random_DN-List_35_DN

Genes (80): ACACB, ACAT2, AGO2, ALDH6A1, ALKBH2, ARHGAP19, ARL6IP1, BORA, CALCA, CDCA3, CDCA7L, CDH5, CKAP2, CNTRL, DUT, E2F2, EIF4EBP1, ESPL1, FANCB, FANCI, FBXO5, FGFR4, FOS, FOSB, FOXO3, G6PD, GTSE1, HSPA1A, IGFBP6, IQGAP3, IRAK1BP1, ITGA2, KDM2B, KIF24, LIMA1, LIMD1, LOX, LOXL1, MAP2K6, MAP3K14, MAPK9, MARCKS, MCM2, MDM2, MFAP4, NEK2, NENF, NEURL1B, NHERF2, NHLRC2, NOSTRIN, NR1H3, NUP88, PARPBP, PBK, PCDHB12, PDE9A, PECAM1, PFAS, PIK3CG, PRIM1, RAN, RGN, RHOB, RRS1, S1PR3, SGO2, SMC4, SOD2, SORL1, SUV39H1, SYNE1, TET1, TGFB3, TINAGL1, TPX2, TTK, XRCC4, ZFP36, ZNF107
Column: 41392_2025_2279_MOESM9_ESM.xlsx-100_Random_DN-List_36_DN

Genes (80): ALKBH2, ARHGAP11A, CBX5, CCN2, CD93, CDCA7, CENPE, CENPF, CENPH, CENPK, CENPO, CPAP, DBF4B, DLGAP5, DNAJC2, DNMT3A, E2F1, EDNRA, EPHB1, EXOSC8, FANCD2, FOS, FOSL1, FOXO3, GPX1, HELLS, HMGB1, HNRNPD, HSP90AA1, HSPA1A, HSPA5, ID1, IDH1, IDO1, KANK2, KIF11, KIF14, LIG3, LSP1, MASTL, MCM7, ME2, MECOM, MKI67, MSX2, NCAPG, NEIL3, NEK6, NENF, NFIA, NHLRC2, NHSL1, NUP35, NUP88, OXCT1, PARP1, PATZ1, PCDHB12, PGF, POU5F1, PSMC3IP, PTMA, RAPGEF3, RARRES2, RBL1, RBX1, RFC3, RMI2, RRM2, RUMY2, SIRT1, SNTB1, SRI, SSRP1, SUV39H1, TRAIP, WDR62, XRCC5, ZFP36L1, ZFP36L2
Column: 41392_2025_2279_MOESM9_ESM.xlsx-100_Random_DN-List_37_DN

Genes (78): ACAT2, ACSL3, AK5, ARNT2, ASF1B, ATG5, BIRC5, BRD4, CBX5, CCNA2, CDC20, CDCA7, CEMIP, CENPN, CHAF1B, CKS2, CLEC14A, DCLRE1C, DEK, DEPDC1, DIAPH3, EDNRA, EGF, ELAVL1, EMILIN1, FANCC, FLNA, FOXP1, GAS2L3, GMDS, HDAC4, HMBS, IFI27, IL16, KDM4A, LDB2, LENG1, LOX, MAP3K20, MAP4K1, MAPK9, MCM4, MIS18A, MND1, NCOA2, NOC2L, NOS3, PCNA, PFAS, PIMREG, PLK4, PPARA, PRKAA1, PURB, RAD51AP1, RARRES2, RGS4, RHNO1, RNFT2, RXRA, SEC14L1, SIRT6, SLC1A3, SLC38A2, SLC6A6, SMC4, SMG1, SPAG5, SPRED1, SPRY1, ST6GALNAC3, SYT7, TIPIN, TMSB15A, TUBB1, TYMS, YAP1, ZFP36L2
Column: 41392_2025_2279_MOESM9_ESM.xlsx-100_Random_DN-List_38_DN

Genes (80): ACACB, ACAN, AGO2, AKT1, ANLN, APLN, ARHGAP19, ARHGAP33, ASF1B, ATOH8, ATP2B1, AUNIP, B3GALNT1, CAMK2A, CCDC150, CDKN2C, CENPH, CHAF1B, CIP2A, COL2A1, CPAP, DBF4, DNMT3A, DPYSL3, EFNB3, ELK3, EXO1, FANCA, FANCG, FANCI, GGH, GRWD1, HMBS, IMPA2, IRS1, KDM1A, KDM4D, KIF18A, KITLG, KNL1, LIG3, LPAR6, MAML1, MAP4K1, MAPK9, MBOAT1, MNS1, MSX2, NFIA, NFYB, NIPSNAP2, OIP5, PHGDH, POC5, POT1, PPP1R15A, PSMG1, PTGER2, RACGAP1, RBM39, RECQL5, RFC4, RMI1, RPLP1, RUVBL1, SKP2, SLC38A2, SOCS3, SRSF3, TAGLN2, TIPIN, TNFSF13B, TUBB2A, TUBB4B, VBP1, VRK1, WWTR1, ZBTB7A, ZEB2, ZNF22
Column: 41392_2025_2279_MOESM9_ESM.xlsx-100_Random_DN-List_39_DN

Genes (80): ACBD7, ADIPOQ, AHNAK, AQP1, ARL6IP1, AUTS2, BRD4, CALCRL, CALR, CASP8AP2, CD37, CDCA7, CDK2, CEMIP, CENPM, CENPW, CKS2, CLU, COPS5, DDX21, DEPDC1, DIAPH3, DOCK11, DPYSL3, DUSP1, EFNB3, ELOVL6, EP300, EZH2, FABP4, FAM133B, FOS, GAS6, HELLS, HMOX1, HNRNPAB, HSPA1A, ITGA1, KANK2, KIF11, KIF23, KNL1, LIX1L, LPAR1, MCM10, MECOM, MIX23, MSH2, MYCT1, NCAPD2, NEIL3, NENF, NQO1, NR2E1, NUF2, PAXX, PCNA, PIF1, PLEKHG4B, PRPF19, PTHLH, RDH11, RMI2, ROBO2, RPA2, RSL1D1, SCML2, SIRT1, SIRT6, SKP2, SLC25A5, SMARCA4, SOBP, SRGN, TICRR, TMT1A, TPX2, TROAP, WRN, ZFP36
Column: 41392_2025_2279_MOESM9_ESM.xlsx-100_Random_DN-List_40_DN

Genes (80): ACAT2, AKR1C2, ALDH6A1, ANLN, APOBEC3B, BIRC5, BRCA2, CALCRL, CASP8AP2, CCNB2, CCNE2, CDK5RAP2, CENPF, CENPI, CENPW, CFDP1, CIP2A, CKS1B, CLU, DAPP1, DDX11, DUSP1, DUT, EIF3F, ELOVL2, ESR1, ETV4, FGFR4, GABPB1, GMDS, GMNN, GNPNAT1, GRB10, HDGF, HMBS, HMOX1, IDH1, IER5, KDM2B, KIF18A, KPNA2, LDB2, LENG1, LMNB2, MCM3, MCM6, MYCT1, NANOG, NCAPG2, NEIL3, NUDT1, PAXX, PHF19, PODXL, POU5F1, PPM1D, PROSER1, PRPF19, PTMA, RAPGEF3, RBX1, RFC4, RGN, RHOB, RUMY2, SALL3, SCML2, SFR1, SIRT1, SMC6, STIL, SUV39H1, SYT7, TOPBP1, TUBB2A, TUBB4B, VEZF1, VRK1, ZFAND2A, ZNF519
Column: 41392_2025_2279_MOESM9_ESM.xlsx-100_Random_DN-List_41_DN

Genes (81): ACSL3, AJUBA, ANLN, ARNT2, ATG7, AXL, BMP5, BOD1, BRCA2, CDC25B, CDCA3, CDH5, CDKN2C, CEP128, COPS5, CSRP2, DICER1, EMG1, ENG, EP400, FOXM1, GGCT, GNL3, HIF1A, IDH2, INCENP, IRS1, ITGA4, KAT6A, KCNN4, KIF22, LPAR6, MAGI3, MCL1, MCM10, MDC1, MELK, MYC, MYCN, NCAPG, NDC1, NENF, NHLRC2, NOC2L, NOS3, NR1H3, NRG1, NT5C, NUF2, ORC3, PATZ1, PDK4, POT1, PRIM1, RAPGEF3, RFC4, RNF144A, RPLP1, SEC14L1, SHB, SHISA3, SLC38A2, SOD2, SOX2, SPRY1, SRC, STIL, STUB1, SYT7, TIMELESS, TOPBP1, TOX, TPBG, TRMT61A, TSPAN5, TWIST2, TYMS, UBE2I, ZBTB7A, ZNF202, ZPR1
Column: 41392_2025_2279_MOESM9_ESM.xlsx-100_Random_DN-List_42_DN

Genes (80): ACACB, ACTL6A, ADAMTS1, ALKBH2, ANLN, ARHGAP19, BARD1, BCL3, BIRC5, BMI1, CBX5, CCDC167, CCDC18, CDC25A, CDC25C, CDKN3, CENPH, CENPM, CEP78, CITED2, CNOT6, DAPP1, DNA2, DNAJC2, EIF3F, ESR1, FANCG, FOXO3, GAS6, GLUL, HAUS8, ID2, ID4, IER5, IPO11, IRAK1, JAG1, JUN, KCNN4, KDM4A, KIF4B, KLF2, KNL1, KSR1, LDB2, MAD2L1, MAP4K1, MCM10, OIP5, PABPC1, PDE9A, PDGFRB, PIF1, POLE2, PPP1R15A, PRKDC, PSRC1, RAPGEF3, RBL1, RDH11, RFC5, RNF144A, RPA2, RRS1, RUVBL1, RUVBL2, SACK1D, SH3TC1, SHB, SKA1, SRSF2, SUV39H1, TEK, TGFB3, TMSB4X, TOX, TP63, TRAIP, TWIST2, TYMS
Column: 41392_2025_2279_MOESM9_ESM.xlsx-100_Random_DN-List_43_DN

Genes (81): ARID5B, ATOH8, BIRC5, BRCA2, CASP3, CCNB2, CD37, CD74, CDC25C, CDK1, CDT1, CHD1L, CHST2, CHTF18, DAPP1, DDX21, DEK, EGFR, EME1, EP400, EPHB2, EXOSC8, FAM133B, FBXO43, FOXM1, FSTL1, HDAC2, HNRNPAB, HNRNPD, HSF1, HSPA1A, IQGAP3, KDM4A, KIF20B, KLF2, LAMP2, LBR, LMNB2, MAP2K7, MAP3K14, MAP4K1, MARCKS, MCL1, MCM5, MIS18A, MSX2, NBL1, NEK6, NFE2L2, PAICS, PDE2A, PECAM1, POU5F1, PRC1, PRDX2, PROSER1, PSMC3IP, RAD51AP1, RDH11, RECQL4, RFC3, RGS3, RGS4, RMI1, S1PR1, SCLY, SGO1, SHB, SHISA3, SMARCD1, SMC5, SMG1, SMTN, SPDL1, STIL, TBX3, TERT, TIA1, TPBG, TUBA1A, ZEB1
Column: 41392_2025_2279_MOESM9_ESM.xlsx-100_Random_DN-List_44_DN

Genes (80): ACACB, ALKBH2, APOBEC3B, ARHGAP11A, ARHGAP11B, AXL, CA12, CCDC18, CDCA7L, CDK2, CDK6, CENPF, CENPM, CHN1, CIT, CKAP2L, CLEC14A, DBF4, EBNA1BP2, ELOVL2, FABP5, FANCC, FOSL1, FRZB, GNPNAT1, HAUS8, HDGF, HMOX1, HNRNPAB, ITGA1, KIF20B, KIF24, KLF2, LBR, MAP2K7, MCM2, MIIP, MSL2, NCAPG, NR1H3, ORC1, PCDHB12, PCNA, PDGFRB, PGF, PIF1, PLEKHG4B, PLK1, PLK4, POLE2, POLQ, POU5F1, PPARG, PPP5C, PRIM2, PRKAA1, PRPF38A, RALY, RBL1, RPF2, RTTN, SEC14L1, SHCBP1, SIRT1, SOBP, SORL1, SPAG5, ST6GALNAC3, TCF4, TEK, TINAGL1, TOPBP1, TRA2B, TTN, TUBB4B, UBE2S, XRCC4, ZFP36L1, ZNF395, ZNF519
Column: 41392_2025_2279_MOESM9_ESM.xlsx-100_Random_DN-List_45_DN

Genes (80): ACTL6A, ADIPOQ, AGO2, AKR1C3, B3GALNT1, C5, CBS, CD34, CDC20, CDH4, CDK2AP1, CDK6, CHTF18, CKAP2L, CNOT6, DKC1, DLX3, DNM1L, DUT, ECT2, EGFR, EIF4EBP1, ELN, ELOVL2, EMCN, EMILIN1, ESPL1, EXO1, EZH2, FANCE, FOSB, GNG11, GNL3, HAUS8, HDAC1, IFI27, KDM4D, MAP3K20, MCM4, MXD3, NEDD8, NFE2L2, NTM, NUP35, PARPBP, PDE2A, PDE4B, PFAS, PLK1, POC1A, POLD1, PPP1R15A, PSMG1, PTMA, RDH11, RFC5, RNASEH2A, RPL22L1, SALL3, SHISA3, SLC38A2, SPC25, SPDL1, SPRED1, SRC, SRSF2, SSRP1, SYNE3, TCF21, TERT, TFEB, THBS4, TTC27, TUBB2A, UBE2C, XRCC2, XRCC6, ZFAND2A, ZMYND11, ZWILCH
Column: 41392_2025_2279_MOESM9_ESM.xlsx-100_Random_DN-List_46_DN

Paper: PMC12185702 (part 6 of 8)
